Source: Rummagene, which extracts columns of genes from supplementary tables. Genes are given as human symbols even where the study used another organism, and not in the table's order.

Genes (22): ADA2, CARD14, IL1RN, IL3, LPIN2, MEFV, MVK, NLRC4, NLRP1, NLRP12, NLRP3, NOD2, OTULIN, PLCG2, PSTPIP1, RNF31, SH3BP2, STING1, TNFAIP3, TNFRSF1A, TRNT1, WDR1
Column: main.nxml--MUTATION

Paper: PMC7388371
